Paper: PMC13624397
Gene lists read by software from the paper's tables and supplementary files (Rummagene). Names were converted to human gene symbols, whatever the organism studied; row order is not kept.

Column: v1.xml-TABLE_2-PDE_subtype
Genes (10): PDE10A PDE1B PDE2A PDE3A PDE4D PDE5A PDE6C PDE7A PDE8A PDE9A
